Paper: PMC6297804
Gene lists read by software from the paper's tables and supplementary files (Rummagene). Names were converted to human gene symbols, whatever the organism studied; row order is not kept.

Column: fimmu-09-02892.nxml--Markersa
Genes (9): VWF, CD4, CD83, CD8A, SIGLEC1, CD163, CR2, LAMP3, SMN1
